Paper: PMC4278567
Gene lists read by software from the paper's tables and supplementary files (Rummagene). Names were converted to human gene symbols, whatever the organism studied; row order is not kept.

Column: v1.xml-Table_1-Protein
Genes (10): IL10 IL13 IL1RN IL4 MMP13 MMP2 MMP3 TIMP1 TNFRSF11B TNFSF11
